Gene lists read by software from the paper's tables and supplementary files (Rummagene). Names were converted to human gene symbols, whatever the organism studied; row order is not kept.

Genes (419): ABI3, ABTB1, ACSL1, ACTN1, ADGRE2, ADGRE5, AGFG1, AGTPBP1, AGTRAP, AIF1, ALDH2, ALOX5AP, ANP32A, ANPEP, ANXA6, APLP2, APOBEC3A, AQP9, AREG, ARHGAP26, ARL4A, ARL6IP5, ASGR1, ATF3, ATP1A1, ATP5F1B, ATP5F1E, ATP5ME, ATP5MJ, ATP6V0C, B2M, BASP1, BID, BIRC3, BLOC1S1, BLVRB, BST1, BST2, C3AR1, CACYBP, CALHM6, CALR, CAMK1, CAPG, CARS2, CCL4, CCNH, CD14, CD163, CD300A, CD302, CD36, CD44, CD47, CD48, CD52, CD68, CD74, CD83, CD86, CD93, CD99, CDA, CDC42EP3, CDKN1A, CDKN1C, CFD, CHCHD10, CKAP4, CKLF, CLEC2B, CLEC4E, CMTM6, CORO1B, COTL1, CPD, CPVL, CRIP1, CRTAP, CSF1R, CSF3R, CSK, CST3, CSTA, CSTB, CTSA, CTSB, CTSC, CTSD, CTSL, CUX1, CX3CR1, CXCL16, CXCL2, CXCL8, CXCR4, CYCS, CYP1B1, CYRIA, CYSTM1, CYTIP, DDIT4, DGKZ, DNAJA1, DNAJB1, DOK2, DRAP1, DUSP1, DUSP2, EEF1A1, EEF1G, EGR1, EHD1, ELOB, EMB, EMP3, EPB41L3, EPSTI1, ETHE1, EVI2A, EVL, FAM110A, FBP1, FBXL5, FCER1G, FCGR3A, FES, FGD2, FGL2, FPR1, G0S2, GADD45B, GAPDH, GBP1, GBP2, GBP4, GCA, GCH1, GDI2, GLA, GLIPR2, GMFG, GPBAR1, GPX1, GRN, GTF2I, H3-3A, HCK, HEBP2, HERPUD1, HES4, HIF1A, HLA-DMA, HLA-DPA1, HLA-DPB1, HLA-DQA1, HLA-DQB1, HLA-DRA, HLA-DRB1, HLA-DRB5, HLA-E, HMGB2, HMOX1, HSP90AA1, HSP90AB1, HSPA1A, HSPA1B, HSPA8, HSPB1, HSPD1, HSPE1, HSPH1, ICAM2, ICAM3, ID2, IER5, IFI30, IFI6, IFITM2, IFITM3, IL17RA, IL1RN, INSIG1, IRF7, IRS2, ISG15, ISG20, ITGA4, ITGAL, ITGAM, IVNS1ABP, JAML, JUN, JUNB, KDM6B, KLF2, KLF3, KLF4, LAIR1, LAMTOR1, LAMTOR4, LAP3, LDHA, LGALS1, LGALS9, LILRA1, LILRA5, LILRB1, LILRB2, LILRB4, LIPA, LRRC25, LRRK2, LST1, LY6E, LYN, LYZ, M6PR, MAFB, MAP4K4, MAPKAPK3, MARCKSL1, MCEMP1, MCL1, MEGF9, METTL9, MGST1, MNDA, MRPL18, MRPL33, MS4A4A, MS4A6A, MS4A7, MSRB1, MT-ATP8, MT-ND4, MT-ND4L, MT-ND6, MT2A, MTHFD2, MTSS1, MX1, MXD1, NAAA, NAIP, NAMPT, NAP1L1, NCF1, NCF4, NDUFB1, NDUFB9, NFKBIZ, NICOL1, NPC2, NR4A1, NR4A2, NRGN, NUP214, OAS1, OSCAR, PABPC4, PADI4, PAG1, PAPSS2, PCGF5, PDIA3, PEA15, PECAM1, PELI1, PGD, PIK3AP1, PILRA, PKM, PLAAT4, PLAC8, PLAUR, PLBD1, PLEC, PLIN2, PLP2, PMAIP1, POLD4, POLE4, POLR2L, PPIA, PPIF, PSAP, PSMB9, PSME1, PSME2, PSTPIP1, PTGER4, PTGES3, PTPN6, PTPRC, PTPRE, PXN, PYGL, QPCT, QSOX1, R3HDM4, RAB11FIP1, RAB24, RAB27A, RABAC1, RABGAP1L, RAP1B, RASGEF1B, RASSF5, RBKS, RBP7, RCSD1, REL, RETN, RGS2, RHOB, RHOC, RIPK2, RNASE6, RNASET2, RNF144B, RNH1, RPL13A, RPL31, RPL34, RPL35A, RPL37A, RPL39, RPL41, RPL7, RPLP1, RPLP2, RPS13, RPS17, RPS19, RPS26, RPS28, RTN3, S100A12, S100A6, S100A8, S100A9, SARAF, SAT1, SCAND1, SCIMP, SDCBP, SEC62, SECTM1, SELL, SELPLG, SEPTIN9, SERPINA1, SERPINB1, SERPINB9, SGK1, SIDT2, SIGLEC10, SLC11A1, SLC25A37, SLC25A5, SLC2A3, SLC2A6, SLC31A2, SLC7A7, SMARCD3, SNX5, SNX9, SOCS3, SOD1, SORL1, SPN, SRSF7, STIP1, SULT1A1, SYNGR2, TAGAP, TALDO1, TBC1D8, TBXAS1, TCF7L2, TENT5A, THBS1, TIMP1, TIMP2, TKT, TMA7, TMC6, TNFSF10, TPM4, TREM1, TSC22D3, TSPO, TUBA1B, TUBB, TXN, UBALD2, UBB, UBC, UBE2L6, UBR4, UCP2, UNC119, UQCR11, UQCRQ, UTRN, VAMP5, VCAN, VIM, WARS1, WSB1, YBX1, YPEL3, ZBED11, ZFAND5, ZFP36, ZFP36L1, ZNF703, ZNF706
Column: cir-24-1255_table_s3_suppst3.xlsx-S100A12_MDSCs_vs_mono-Unnamed_0

Genes (1114): AAMP, ABCA1, ABI3, ABL2, ABRACL, ACAA1, ACAP2, ACSL1, ACSL3, ACSL4, ACSL5, ACTB, ACTG1, ACTN1, ADA2, ADAM8, ADAP2, ADAR, ADCY7, ADGRE5, ADISSP, ADM, AHNAK, AIF1, AIP, AKAP9, AKNA, ALDH3B1, ALOX5AP, ANAPC5, ANKRD13A, ANKRD13D, ANKRD44, ANP32A, ANP32B, ANPEP, ANXA1, ANXA5, AOAH, AP1M1, AP2A1, APBB1IP, APLP2, APOL6, AQP9, ARAP1, AREG, ARF5, ARFGAP3, ARHGAP27, ARHGAP30, ARHGAP4, ARHGAP45, ARHGAP9, ARHGDIB, ARHGEF1, ARID1A, ARID5A, ARL5B, ARL6IP4, ARL6IP5, ARL8B, ARPC1B, ARPC2, ARPC3, ARRB1, ARRB2, ARRDC1, ASPH, ATF3, ATF6B, ATG16L2, ATG3, ATM, ATP13A3, ATP1B3, ATP2B1, ATP5F1A, ATP5F1B, ATP5F1C, ATP5F1D, ATP5F1E, ATP5IF1, ATP5MC2, ATP5MC3, ATP5ME, ATP5MF, ATP5MG, ATP5MJ, ATP5MK, ATP5PB, ATP5PD, ATP6V0C, ATP6V1F, ATRX, AVPI1, B3GNT5, B4GALT1, B4GALT5, BANF1, BASP1, BAZ1A, BAZ2A, BCAT1, BCL2A1, BCL3, BCLAF1, BEST1, BIN2, BIRC3, BLVRA, BNIP3L, BOD1L1, BRI3, BST2, BTG1, BTG3, BTK, BZW1, C12orf57, C19orf38, C1orf162, C5AR1, C9orf78, CACUL1, CACYBP, CALCOCO2, CALHM6, CALM2, CAMK1, CAP1, CAPNS1, CAPRIN1, CAPZB, CARD16, CASP1, CAST, CAT, CBL, CBR1, CCDC12, CCDC85B, CCL20, CCL3, CCL3L1, CCL4, CCL4L2, CCND3, CCNL1, CCPG1, CCRL2, CCT3, CCT4, CCT6A, CCT8, CD14, CD163, CD300A, CD300E, CD300LF, CD302, CD33, CD37, CD4, CD44, CD46, CD48, CD52, CD55, CD63, CD68, CD74, CD93, CD99, CDC37, CDC40, CDK2AP1, CDK2AP2, CDKN1A, CDKN1B, CDKN1C, CDKN2D, CEBPB, CEBPD, CELF2, CEP350, CFD, CFLAR, CFP, CHCHD10, CHD1, CHMP1B, CHMP4B, CHURC1, CIAO2A, CIRBP, CLEC12A, CLEC2B, CLEC4E, CLEC7A, CLNS1A, CMTM7, CNBP, CNIH4, CNN2, CNPPD1, CNPY3, COMMD9, CORO1A, CORO1B, COTL1, COX5A, COX5B, COX6B1, COX6C, COX7C, COXFA4, COXFA4L3, CPPED1, CREM, CRIP1, CSF1R, CSK, CSRNP1, CST3, CTDSP2, CTNNB1, CTSB, CTSC, CTSD, CTSL, CTSS, CTSZ, CUX1, CWC15, CX3CR1, CXCL2, CXCL3, CXCL8, CXCR4, CYB5D1, CYBB, CYBC1, CYCS, CYSTM1, CYTH4, CYTIP, DAPK1, DBNL, DDX17, DDX3X, DECR1, DEDD2, DENND10, DENND5A, DNAAF1, DNAJB1, DNTTIP2, DOCK2, DOCK8, DOK2, DPEP2, DRAM1, DRAP1, DSE, DUSP1, DUSP2, DUSP6, EAF1, EEF1A1, EEF1G, EEF2, EFHD2, EGR1, EHBP1L1, EHD1, EIF1, EIF1B, EIF2S3, EIF3D, EIF3F, EIF3G, EIF3K, EIF3L, EIF4A2, EIF4A3, EIF4E, EIF4EBP1, ELF1, ELL2, ELOB, EMD, ENO1, EPN1, EPS15, EPSTI1, EREG, ERICH1, ERN1, ERP29, ETF1, ETS2, ETV3, EVI2B, EVL, EZR, FAM107B, FAM110A, FAM177A1, FAM32A, FBP1, FBXL5, FCAR, FCGR3A, FCN1, FGD2, FGD3, FGL2, FGR, FKBP15, FKBP1A, FLI1, FLOT1, FLOT2, FMNL1, FNBP4, FNDC3B, FNIP2, FOS, FOSL1, FOSL2, FOXP1, FTH1, FURIN, FXYD5, FYB1, G0S2, GABARAP, GABARAPL1, GADD45B, GAPDH, GBP1, GBP4, GDI2, GGNBP2, GIMAP1, GIMAP2, GIMAP4, GIMAP7, GIT2, GK, GLG1, GLIPR1, GLRX, GLUL, GMFG, GMIP, GNA15, GNAI2, GNAS, GNB2, GNG2, GPAT4, GPBAR1, GPBP1, GPCPD1, GPR132, GPR183, GPR65, GPR84, GPSM3, GPX1, GRK2, GRK6, GRSF1, GSTK1, GSTO1, GSTP1, GTF2I, GUK1, H1-10, H1-4, H3-3A, H3-3B, H4C3, HACD4, HBEGF, HCK, HES4, HGSNAT, HIF1A, HIGD2A, HK1, HK3, HLA-C, HLA-DPA1, HLA-DPB1, HLA-DQA1, HLA-DRB5, HLA-E, HMGA1, HMGN2, HMOX1, HNRNPDL, HNRNPL, HPSE, HRH2, HSP90AA1, HSP90AB1, HSPA1A, HSPA1B, HSPA5, HSPA8, HSPB1, HSPD1, HSPE1, HSPH1, HVCN1, ICAM1, ICAM2, ICAM3, IDH2, IER2, IER3, IER5, IFI16, IFI35, IFI6, IFITM1, IFITM2, IFITM3, IFNGR1, IGSF6, IK, IKZF1, IL10, IL10RA, IL17RA, IL1A, IL1B, IL1R2, IL1RAP, IL1RN, IL4R, IL6R, IMP3, IMPDH1, INPP5D, INSIG1, IRAK2, IRF1, IRF2, IRF5, ISCU, ISG15, ISG20, ITGA4, ITGA5, ITGAL, ITGAV, ITGAX, ITGB1, ITGB2, ITM2B, ITPK1, ITPRIP, ITSN2, IVNS1ABP, JAK2, JAML, JARID2, JMJD1C, JOSD1, JPT1, JUN, KCNAB2, KCNE3, KCTD12, KCTD20, KDM1B, KDM6B, KIAA0930, KLF13, KLF2, KLF3, KLF4, KLF6, KPNB1, KYNU, LAMTOR1, LAMTOR4, LAP3, LASP1, LCP1, LCP2, LDHA, LDLR, LGALS1, LGALS9, LILRA1, LILRA2, LILRA5, LILRB1, LILRB2, LILRB3, LIMD2, LIMS1, LITAF, LMNA, LMO2, LNPEP, LPCAT1, LPCAT2, LPXN, LRRC25, LRRFIP1, LRRK2, LSM10, LSM6, LSM8, LSP1, LST1, LTA4H, LTB, LTBR, LUC7L3, LY6E, LYL1, LYN, LYSMD2, LYST, LYZ, M6PR, MACF1, MACROH2A1, MAFF, MAFG, MALT1, MAP1LC3B, MAP2K1, MAP2K2, MAP2K3, MAP3K1, MAP3K3, MAP3K8, MAP4K4, MAP7D1, MAPK1, MAPK6, MAPKAPK3, MARCHF1, MARCKS, MARCKSL1, MARCO, MAT2A, MAT2B, MAX, MBD2, MBNL1, MBP, MCEMP1, MCL1, MDH2, MEF2A, MEF2C, MEGF9, METRNL, MFSD2A, MICOS13, MIF, MIIP, MIS18BP1, MKNK2, MKRN1, MLX, MMP19, MMP24OS, MNDA, MPEG1, MPHOSPH6, MPHOSPH8, MRPL18, MRPL41, MRPL57, MRPS21, MRPS34, MRPS35, MRPS5, MS4A7, MSN, MSRB1, MT-ATP8, MT-ND4, MT-ND4L, MT-ND5, MT-ND6, MT2A, MTMR14, MTPN, MTSS1, MX1, MXD1, MYCBP2, MYD88, MYO1F, MYO1G, N4BP2L2, NAA38, NAAA, NACA, NADK, NAF1, NAGA, NAGK, NAIP, NAMPT, NAP1L1, NBEAL2, NBPF26, NCF1, NCF2, NCKAP1L, NCOA3, NCOR1, NDEL1, NDFIP1, NDRG1, NDUFA12, NDUFA3, NDUFB10, NDUFB5, NDUFB7, NDUFS3, NDUFV3, NECAP2, NEU1, NFAT5, NFE2L2, NFKB1, NFKB2, NFKBIA, NFKBID, NFKBIZ, NICOL1, NIN, NINJ1, NKTR, NLRP1, NLRP3, NME2, NMI, NOP53, NOTCH2, NR4A1, NR4A3, NRROS, NSD1, NSD3, NUB1, NUCB1, NUDT16, NUDT3, NUMB, NUP214, OAS1, OAS2, OGA, OGFR, OGFRL1, OLR1, OSM, OTUB1, OXA1L, OXSR1, P2RY13, PAG1, PAK1, PAK2, PARP14, PCGF5, PDE4A, PDE4B, PDE4D, PDE4DIP, PDLIM2, PECAM1, PFKFB3, PFKL, PFN1, PGLS, PHACTR1, PHB2, PHF11, PHF3, PHIP, PHLDA1, PHLDA2, PIAS1, PILRA, PIM3, PKM, PKN1, PLAAT4, PLAC8, PLAUR, PLCB2, PLEK, PLEKHJ1, PLEKHO1, PLIN2, PLK3, PLSCR1, PLXDC2, PLXNB2, PMAIP1, PNISR, PNN, PNP, PNPLA8, PNRC1, POLD4, POLR1D, POLR1F, POLR2J, POMP, POU2F2, PPCS, PPDPF, PPIF, PPM1F, PPM1G, PPP1CA, PPP1CB, PPP1CC, PPP1R15A, PPP1R15B, PPP1R18, PPP4R2, PRAM1, PRELID1, PRKACA, PRKCB, PRKCD, PRMT2, PRMT2IP, PRNP, PRPF40A, PRR13, PSAP, PSMA4, PSMB10, PSMB8, PSMB9, PSMD4, PSME1, PSME2, PSMF1, PSMG2, PTBP3, PTGER2, PTGES3, PTGS2, PTP4A2, PTPN1, PTPN18, PTPN6, PTPRC, PTX3, PURB, PYCARD, QSOX1, RAB11FIP1, RAB13, RAB14, RAB1A, RAB20, RAB21, RAB24, RAB31, RAB32, RAB5IF, RAB8A, RABGAP1L, RABGEF1, RAC2, RACK1, RALB, RALBP1, RALY, RANBP2, RAP1B, RASGRP2, RASGRP4, RASSF2, RASSF4, RB1, RBBP4, RBCK1, RBIS, RBKS, RBM25, RBX1, RCSD1, REL, RELB, RETN, RGCC, RGS18, RGS19, RGS2, RHBDD2, RHEB, RHOA, RHOB, RHOC, RHOG, RILPL2, RIN3, RIPOR2, RNASEK, RNASET2, RNF114, RNF166, RNF19B, RNF213, RNH1, RNPEP, RPL14, RPL17, RPL4, RPL5, RPS10, RPS16, RPS19, RPS20, RPS21, RPS4Y1, RPS6KA1, RPSA, RRP12, RSL1D1, RSL24D1, RTRAF, RUNX1, RWDD1, RYBP, S100A10, S100A12, S100A4, S100A8, S100A9, S1PR4, SAMHD1, SAMSN1, SARAF, SASH3, SAT1, SCAF11, SCAMP2, SCIMP, SCLT1, SDC4, SDCBP, SEC11A, SEC14L1, SEC61B, SEC61G, SEC62, SECTM1, SELENOH, SELENOK, SELENOW, SELPLG, SEMA6B, SENP6, SEPTIN7, SEPTIN9, SERPINA1, SERPINB1, SERPINB2, SERPINB8, SERPINB9, SERTAD1, SET, SETX, SF1, SF3A2, SF3B1, SF3B2, SFPQ, SFT2D2, SH3BGRL, SH3BP1, SH3BP2, SH3BP5, SHISA5, SIDT2, SIGLEC10, SIPA1L1, SKIL, SLC11A1, SLC25A37, SLC25A5, SLC25A6, SLC2A3, SLC39A8, SLC43A2, SLC44A1, SLC44A2, SLC66A3, SLC7A5, SLC7A7, SLC8A1, SMAD2, SMAP2, SMCHD1, SMIM26, SMIM3, SMIM7, SMS, SNAI1, SNAP23, SNAP29, SNRPC, SNX17, SNX2, SNX27, SNX5, SNX6, SNX9, SOCS3, SOD1, SOD2, SP100, SP110, SPAG9, SPCS1, SPEN, SPG11, SPHK1, SPI1, SPN, SPTLC2, SRGN, SRRM1, SRRM2, SRSF4, SRSF7, SSB, SSBP4, SSH2, SSNA1, STARD7, STAT1, STAT2, STAT6, STK10, STK17B, STK38, STK4, STX10, STX11, STX4, STX7, STXBP2, SUB1, SULT1A1, SUMO2, SUN2, SUPT4H1, SYAP1, SYF2, SYK, SYNGR2, SYTL1, TACC1, TADA3, TAF10, TAF15, TAGAP, TAOK3, TBC1D1, TBC1D7, TBC1D8, TBCB, TBXAS1, TCF7L2, TCIRG1, TENT5A, TESC, TET2, TEX264, TFDP1, TFRC, TGFB1, TGFBR2, TGIF1, TGOLN2, THAP2, THBD, THBS1, THEMIS2, TIMP1, TIPARP, TKT, TLE5, TLN1, TLNRD1, TM9SF2, TMC6, TMEM154, TMEM179B, TMPO, TMSB10, TNF, TNFAIP3, TNFAIP6, TNFAIP8, TNFRSF14, TNFRSF1A, TNFSF10, TNFSF13, TNFSF13B, TNIP1, TNRC6B, TOP1, TPM3, TPM4, TPR, TPT1, TRAF1, TRAF3IP3, TRAPPC5, TREM1, TRIM22, TRIM38, TRMT6, TSC22D3, TSC22D4, TSPAN14, TUBA1A, TUBA1B, TUBA1C, TUBB, TUBB6, TXN, TXNIP, U2SURP, UBB, UBC, UBE2I, UBE2J1, UBE2L6, UBXN1, UCP2, UNC119, UNC93B1, UPP1, UQCR10, UQCRB, USP12, USP15, USP3, USP4, UTRN, UVRAG, VAMP5, VASP, VCAN, VCL, VEGFA, VIM, VPS13C, VPS29, VPS35, VPS36, VPS37B, VSIR, VTI1B, WAC, WARS1, WAS, WASF2, WASHC4, WDFY2, WDR83OS, WIPF1, WSB1, WTAP, XAF1, XBP1, XRCC5, YBX1, YBX3, YPEL2, YPEL3, YWHAB, YWHAH, YY1, ZBTB43, ZBTB7A, ZC3H12A, ZDHHC7, ZFAND5, ZFP36L1, ZFP36L2, ZFYVE16, ZNF106, ZNF267, ZNF331, ZNF385A, ZNF703, ZNF706, ZYX
Column: cir-24-1255_table_s3_suppst3.xlsx-THBS1_MDSCs_vs_mono-Unnamed_0

Genes (191): AAK1, ABCA6, ABCD2, ACP2, ACP5, ADA2, ADGRD1, ADORA2A, ADTRP, AHI1, AMPD3, APPL2, ARAP1, ARHGEF7, ASB2, ATG7, B4GALT4, BBS5, BHLHE40, BIRC3, BLK, C1QB, CAMKK1, CAMKV, CARD11, CBFA2T3, CCL20, CCL4L2, CCND3, CD276, CD28, CD300A, CD72, CERK, CGN, CHID1, CHST11, CLCN7, CLDN4, CLN6, CLN8, CPLX1, CREB5, CREM, CYFIP2, CYTH1, CYTH4, DDAH2, DGAT2, DHX34, DPYSL3, DYNLT4, EDC3, EFNA5, EMP1, EREG, ESRP1, EXOC3, FGR, FLT3, FOXO3, FSIP1, GALC, GRAMD1B, GRN, HDAC4, HES4, HHAT, HLA-DPB1, HLA-DRB1, HSP90AB1, IGF2R, IL1B, IL21R, IL2RB, IL40, IL6R, INTS10, IRF2BPL, IRF5, ITGA5, ITGAE, JADE2, KCNH3, KIF1B, KLF11, KRT8, LCK, LDLRAD4, LIME1, LITAF, LOC728743, LRRC74A, LSP1, LSR, LY86, MAEA, MAN1C1, MAP7D1, MAP9, MCCC1, MED26, MERTK, MFAP4, MISP, MOB3C, MREG, MVB12B, MYO1G, MZB1, NAV2, NCF4, NFATC2, NFIC, NKG7, NRP1, NSMCE1, NUP62, PACSIN1, PAOX, PHC3, PIK3R3, PIK3R5, PLAAT3, PLEKHD1, PLEKHG6, PLSCR2, PMP22, POLR1A, POU2F1, PRKACG, PROC, PTPN6, PTPRS, PWWP3A, QTRT2, RAB42, RGS12, RGS19, RHEX, RHO, RIC1, RNF126, RNF213, SAA2, SAMD4A, SDS, SEMA4A, SGPL1, SH3BP4, SH3TC2, SIDT1, SLC25A37, SLC35E1, SLC38A7, SLC43A2, SLCO3A1, SNX30, SP1, SPRED1, SRGAP3, SSBP4, ST6GALNAC4, STAT5A, TAF2, TAGLN2, TBC1D16, TBC1D24, TBCD, TECPR2, TGFBR1, THBS1, TIGIT, TJP2, TLR9, TMEM132A, TMEM138, TMEM263, TNIP1, TRAF1, TRIM2, TRIM47, TRMT2A, TSPAN33, UBE4B, UROS, VILL, VPS53, WDR59, WNT10A, ZDHHC18
Column: cir-24-1255_table_s4_suppst4.xlsx-scATAC-seq_ChIPSeeker-ENSEMBL

Genes (192): AAK1, ABCA6, ABCD2, ACP2, ACP5, ADA2, ADGRD1, ADORA2A, ADTRP, AHI1, AMPD3, APPL2, ARAP1, ARHGEF7, ASB2, ASPRV1, ATG7, B4GALT4, BBS5, BHLHE40, BIRC3, BLK, C1QB, CAMKK1, CAMKV, CARD11, CBFA2T3, CCL20, CCL4L2, CCND3, CD276, CD28, CD300A, CD72, CERK, CGN, CHID1, CHST11, CLCN7, CLDN4, CLN6, CLN8, CPLX1, CREB5, CREM, CYFIP2, CYTH1, CYTH4, DDAH2, DGAT2, DHX34, DPYSL3, DYNLT4, EDC3, EFNA5, EMP1, EREG, ESRP1, EXOC3, FGR, FLT3, FOXO3, FSIP1, GALC, GRAMD1B, GRN, HDAC4, HES4, HHAT, HLA-DPB1, HLA-DRB1, HSP90AB1, IGF2R, IL1B, IL21R, IL2RB, IL40, IL6R, INTS10, IRF2BPL, IRF5, ITGA5, ITGAE, JADE2, KCNH3, KIF1B, KLF11, KRT8, LCK, LDLRAD4, LIME1, LITAF, LOC728743, LRRC74A, LSP1, LSR, LY86, MAEA, MAN1C1, MAP7D1, MAP9, MCCC1, MED26, MERTK, MFAP4, MISP, MOB3C, MREG, MVB12B, MYO1G, MZB1, NAV2, NCF4, NFATC2, NFIC, NKG7, NRP1, NSMCE1, NUP62, PACSIN1, PAOX, PHC3, PIK3R3, PIK3R5, PLAAT3, PLEKHD1, PLEKHG6, PLSCR2, PMP22, POLR1A, POU2F1, PRKACG, PROC, PTPN6, PTPRS, PWWP3A, QTRT2, RAB42, RGS12, RGS19, RHEX, RHO, RIC1, RNF126, RNF213, SAA2, SAMD4A, SDS, SEMA4A, SGPL1, SH3BP4, SH3TC2, SIDT1, SLC25A37, SLC35E1, SLC38A7, SLC43A2, SLCO3A1, SNX30, SP1, SPRED1, SRGAP3, SSBP4, ST6GALNAC4, STAT5A, TAF2, TAGLN2, TBC1D16, TBC1D24, TBCD, TECPR2, TGFBR1, THBS1, TIGIT, TJP2, TLR9, TMEM132A, TMEM138, TMEM263, TNIP1, TRAF1, TRIM2, TRIM47, TRMT2A, TSPAN33, UBE4B, UROS, VILL, VPS53, WDR59, WNT10A, ZDHHC18
Column: cir-24-1255_table_s4_suppst4.xlsx-scATAC-seq_ChIPSeeker-SYMBOL

Genes (558): ALX3, ARGFX, ARNT2, ASCL1, ATF2, ATF3, ATF4, ATF6, ATF7, ATOH7, BACH1, BACH2, BARHL1, BARHL2, BARX1, BARX2, BATF, BATF3, BCL6, BCL6B, BHLHE22, BHLHE23, BHLHE40, BHLHE41, BSX, CDX1, CDX2, CDX4, CEBPA, CEBPB, CEBPD, CEBPE, CEBPG, CENPB, CLOCK, CREB1, CREB3, CREB3L1, CREB3L4, CREM, CTCF, CTCFL, CUX1, CUX2, DBP, DLX5, DLX6, DMRT3, DMRTA2, DMRTC2, DPRX, DRGX, DUX4, DUXA, E2F1, E2F2, E2F3, E2F4, E2F6, E2F7, E2F8, EBF1, EBF3, EGR1, EGR2, EGR3, EGR4, EHF, ELF1, ELF2, ELF3, ELF4, ELF5, ELK1, ELK3, ELK4, EMX1, EMX2, EN1, EN2, EOMES, ERF, ERG, ESR1, ESR2, ESRRA, ESRRB, ESX1, ETS1, ETS2, ETV1, ETV2, ETV3, ETV4, ETV5, ETV6, EVX1, EVX2, FERD3L, FEV, FIGLA, FLI1, FOS, FOSL1, FOSL2, FOXA1, FOXA2, FOXA3, FOXB1, FOXC1, FOXC2, FOXD1, FOXD2, FOXE1, FOXF2, FOXG1, FOXH1, FOXI1, FOXK1, FOXK2, FOXL1, FOXN3, FOXO3, FOXO4, FOXO6, FOXP1, FOXP2, FOXP3, GABPA, GATA1, GATA2, GATA3, GATA4, GATA5, GATA6, GBX1, GBX2, GCM1, GCM2, GFI1, GLI2, GLI3, GLIS1, GLIS2, GLIS3, GMEB2, GRHL1, GRHL2, GSC, GSC2, GSX1, GSX2, HAND2, HES1, HES2, HES5, HES6, HES7, HESX1, HEY1, HEY2, HIC2, HIF1A, HINFP, HLF, HLTF, HMBOX1, HNF1A, HNF1B, HNF4A, HNF4G, HOXA1, HOXA10, HOXA13, HOXA2, HOXA4, HOXA5, HOXA6, HOXA7, HOXA9, HOXB13, HOXB2, HOXB3, HOXB4, HOXB5, HOXB6, HOXB7, HOXB8, HOXB9, HOXC10, HOXC11, HOXC12, HOXC13, HOXC4, HOXC8, HOXC9, HOXD10, HOXD11, HOXD12, HOXD13, HOXD3, HOXD4, HOXD8, HOXD9, HSF1, HSF2, HSF4, IKZF1, INSM1, IRF1, IRF2, IRF3, IRF4, IRF5, IRF6, IRF7, IRF8, IRF9, ISL2, ISX, JDP2, JUN, JUNB, JUND, KLF10, KLF11, KLF13, KLF14, KLF15, KLF16, KLF17, KLF2, KLF3, KLF4, KLF5, KLF6, KLF9, LBX1, LBX2, LEF1, LHX1, LHX2, LHX5, LHX6, LHX9, LIN54, LMX1A, LMX1B, MAF, MAFA, MAFF, MAFG, MAFK, MAX, MAZ, MEF2A, MEF2B, MEF2C, MEF2D, MEIS1, MEIS2, MEIS3, MEOX1, MEOX2, MGA, MITF, MIXL1, MLX, MLXIPL, MNT, MNX1, MSANTD3, MSC, MSGN1, MSX1, MSX2, MTF1, MXI1, MYB, MYBL1, MYBL2, MYC, MYCN, MYF5, MYF6, MYOD1, MYOG, MZF1, NEUROD1, NEUROD2, NEUROG1, NEUROG2, NFAT5, NFATC1, NFATC2, NFATC3, NFATC4, NFE2, NFE2L1, NFIA, NFIB, NFIC, NFIL3, NFIX, NFKB1, NFKB2, NFYA, NFYB, NFYC, NHLH1, NHLH2, NKX2-2, NKX2-3, NKX2-5, NKX2-8, NKX6-1, NKX6-2, NKX6-3, NOTO, NR1D1, NR1D2, NR1H4, NR1I2, NR1I3, NR2C1, NR2C2, NR2F1, NR2F2, NR3C1, NR3C2, NR4A1, NR4A2, NR5A1, NR6A1, NRF1, NRL, OLIG1, OLIG2, OLIG3, ONECUT1, ONECUT2, ONECUT3, OSR1, OSR2, OTX1, OTX2, OVOL1, OVOL2, PAX1, PAX3, PAX4, PAX5, PAX6, PAX7, PAX9, PBX1, PBX2, PBX3, PDX1, PHOX2A, PHOX2B, PITX1, PITX2, PITX3, PKNOX1, PKNOX2, PLAG1, PLAGL2, POU1F1, POU2F1, POU2F2, POU2F3, POU3F1, POU3F2, POU3F3, POU3F4, POU4F1, POU4F2, POU4F3, POU5F1, POU5F1B, POU6F1, POU6F2, PPARD, PPARG, PRDM1, PRDM4, PROP1, PROX1, PRRX1, PRRX2, RARA, RAX, RAX2, RBPJ, REL, RELA, RELB, REST, RFX1, RFX2, RFX3, RFX4, RFX5, RFX7, RHOXF1, RORA, RORB, RORC, RREB1, RUNX1, RUNX2, RUNX3, RXRB, RXRG, SCRT1, SCRT2, SHOX, SIX1, SIX2, SMAD3, SMAD5, SNAI1, SNAI2, SNAI3, SOHLH2, SOX10, SOX12, SOX13, SOX14, SOX15, SOX18, SOX2, SOX21, SOX4, SOX8, SOX9, SP1, SP2, SP3, SP4, SP8, SP9, SPDEF, SPI1, SPIB, SPIC, SREBF1, SREBF2, SRF, SRY, STAT1, STAT3, TBP, TBR1, TBX1, TBX15, TBX18, TBX19, TBX2, TBX20, TBX21, TBX3, TBX4, TBX5, TBX6, TBXT, TCF3, TCF4, TCF7, TCF7L1, TCF7L2, TCFL5, TEAD1, TEAD2, TEAD3, TEAD4, TEF, TFAP2A, TFAP2B, TFAP2C, TFAP2E, TFAP4, TFCP2, TFDP1, TFE3, TFEB, TFEC, TGIF1, TGIF2, TGIF2LX, TGIF2LY, THAP1, THAP11, THRB, TLX2, TP53, TP63, TP73, TWIST1, UNCX, USF1, USF2, VAX1, VAX2, VDR, VENTX, VEZF1, VSX1, VSX2, XBP1, YY1, YY2, ZBTB12, ZBTB14, ZBTB18, ZBTB26, ZBTB32, ZBTB33, ZBTB6, ZBTB7A, ZBTB7B, ZBTB7C, ZEB1, ZFP42, ZFP57, ZIC1, ZIC3, ZIC4, ZIC5, ZKSCAN1, ZKSCAN5, ZNF135, ZNF136, ZNF140, ZNF143, ZNF148, ZNF16, ZNF24, ZNF263, ZNF274, ZNF282, ZNF317, ZNF341, ZNF354C, ZNF382, ZNF384, ZNF410, ZNF449, ZNF460, ZNF528, ZNF652, ZNF682, ZNF684, ZNF740, ZNF75D, ZSCAN29, ZSCAN4
Column: cir-24-1255_table_s4_suppst4.xlsx-differential_motif_activity-Unnamed_8

Paper: PMC12865363
